Source: Rummagene, which extracts columns of genes from supplementary tables. Genes are given as human symbols even where the study used another organism, and not in the table's order.

Genes (6): CRABP2, TTR, GSTP1, MIF, PARP1, GSTO1
Column: v1.xml-Table_1-Proteins_Targeted

Paper: PMC8940698
